Paper: PMC10806268 (part 78 of 167)
Source: Rummagene, which extracts columns of genes from supplementary tables. Genes are given as human symbols even where the study used another organism, and not in the table's order.

Column: mmc5.xlsx-h_all_v2022_1_Hs_symbols-Unnamed_224
Genes (865): ACACB, ACR, ACSBG1, ACSM6, ACTG1, ACTL6B, ADAMTS9, ADCY10, ADGRG5, ADGRL1, ADIPOR2, ADM2, ADRA2A, ADRA2B, AGR3, AGRP, AGT, AHSG, AIF1, AIFM1, AKAP6, AKT1, AKT2, ALDH1A1, ALDH1A3, ALG10B, ALG8, ALOX15, ALOX15B, ALPK1, AMOT, AMPD3, ANAPC11, ANAPC15, ANAPC7, ANG, ANGPTL4, ANO6, ANXA5, APAF1, APBB1IP, APC, APCS, APEX1, APOBEC3D, APPL1, APRT, AQP1, AQP6, ARB2A, AREG, ARHGAP44, ARHGEF10, ARID2, ARRB2, ASCL2, ASIC2, ASPM, ATF4, ATF7IP, ATG14, ATP12A, ATP13A2, ATP2B4, ATP2C1, ATP6AP1, ATP7A, AURKB, AVP, AVPR2, AXIN2, B3GALNT1, BAD, BAIAP3, BARX1, BAX, BBS4, BBS7, BCL2, BECN1, BEST3, BHLHA15, BLK, BLM, BLOC1S5, BMP15, BMP4, BMP5, BMP6, BNIP3, BPIFA1, BSG, BTG2, C1QTNF3, C1RL, CABP1, CACNA1E, CACNG7, CACNG8, CACYBP, CALCR, CALHM5, CALM1, CAMK2A, CAND1, CANX, CARD18, CARHSP1, CARMIL2, CASP14, CASP8, CASQ2, CAV1, CAV3, CBFA2T3, CBLB, CBLL1, CBR1, CBS, CCDC136, CCDC3, CCDC69, CCL24, CCL25, CCL28, CCL5, CCN1, CCN2, CCND1, CCNG1, CD109, CD2AP, CD44, CD81, CDC42, CDC42EP4, CDC42SE1, CDH23, CDS2, CELF5, CEP131, CEP135, CEP57L1, CEP83, CERS3, CERS6, CFAP206, CHCHD1, CHRNA6, CHST7, CIAPIN1, CIC, CLDN17, CLDN19, CLIC5, CLN8, CLPSL1, CLTRN, CNOT6, CNOT6L, COBL, COL4A3, COMMD1, COPA, CPA1, CPLX4, CPT2, CRADD, CREB3L2, CREB3L4, CREBBP, CRKL, CRTC2, CRX, CRYAB, CSK, CTBP2, CTNNA1, CTSB, CTSV, CUL3, CX3CL1, CXXC4, CYC1, CYCS, CYFIP1, CYLD, CYP1A1, CYP1B1, CYP39A1, CYTH3, DAB2, DAB2IP, DAZ4, DCDC2B, DCTN5, DDB1, DDOST, DDRGK1, DDX1, DDX5, DGAT2, DGKQ, DHX58, DHX9, DICER1, DIPK2A, DISP1, DKK1, DLG1, DNAAF11, DNAJB2, DNM1, DNMT3L, DOC2B, DPF1, DPM1, DPP6, DPY30, DPYSL3, DRAM1, DRD2, DRD3, DTNA, DTX1, DUOX2, DUSP1, DYRK2, E2F6, ECE2, ECM1, EDC3, EDN1, EFEMP2, EFHB, EHD3, EIF2AK1, EIF2B1, EIF2B2, EIF3G, EIF4A2, ELK4, ENG, ENPP7, EP300, EPHA10, EPHA6, EPHB1, ERN1, EVI2B, EVX1, EXT1, EXT2, EZH2, EZR, F2R, F2RL1, F2RL3, FAAH, FABP1, FADD, FAM3A, FANCG, FARP2, FBXL2, FBXO27, FBXO33, FBXO43, FBXW11, FES, FFAR4, FGD2, FGF10, FGF4, FGF5, FGFR4, FGG, FHL1, FIBP, FIG4, FKBP1A, FOLR2, FOXA2, FOXC1, FOXH1, FOXJ3, FOXP3, FUT1, FUZ, FXN, FXYD4, FZD4, GAB1, GABRA4, GABRG2, GATA6, GBP1, GCDH, GCG, GEMIN5, GFER, GHRL, GJA4, GJB7, GJC2, GLE1, GLG1, GLRA1, GLRA3, GNAI2, GNG2, GNG5, GOLGA2, GORASP1, GPATCH3, GPBAR1, GPR107, GPR27, GPRC5B, GPX1, GRAPL, GRIA2, GRIN1, GRM2, GSAP, GSDME, GSTM4, GTF2H2C_2, GUCY1A1, GUSB, H1-1, H2AC25, H3-3B, H3C12, H4C11, H4C15, H4C2, H4C4, H4C6, H4C9, HFE, HIF1A, HJV, HK2, HLA-DRA, HORMAD1, HOXA3, HOXC4, HOXD9, HPCA, HPRT1, HSD3B1, HSP90AA1, HSPA1A, HSPA1B, HSPB8, HTR1B, HTR2A, HTR3C, ID2, IDE, IFI16, IFNA5, IFNK, IFNL1, IFT38, IFT80, IGF1R, IGF2, IGF2R, IHH, IL11, IL12B, IL17D, IL18, IL1R1, IL2RA, IL33, IL5, INF2, INHA, INO80, INSL3, INSR, IQSEC3, IRAK1, IREB2, IRF1, ISG15, ISM1, ITGB2, ITGB8, ITPR1, JAK3, JUN, KAT2A, KAT2B, KAT5, KATNBL1, KCNA5, KCNA6, KCNC3, KCNJ8, KCNS1, KCTD18, KDR, KIDINS220, KIF18A, KIF5A, KIFAP3, KIFC1, KLF4, KLHL25, KMO, KRT36, KRTAP9-2, LAMC1, LAMC2, LAMC3, LARP1, LCA5, LEF1, LEP, LGR4, LHFPL5, LLGL2, LMO4, LONRF1, LOX, LPAR3, LPIN2, LRGUK, LRP6, LRRC2, LSM10, LY96, LYL1, MAG, MAIP1, MAOA, MAP2K5, MAP2K6, MAP3K5, MAP4K3, MAPK1, MAPK7, MAPKAPK5, MAPT, MBLAC1, MCM4, MCM8, MCOLN3, MDH1, MDK, MED14, MEF2D, MEFV, MELTF, MFSD2A, MGAT5B, MGST1, MIF, MIS12, MLH3, MMD2, MN1, MORC3, MORF4L2, MRPL54, MRPS12, MT-ND1, MT-ND5, MT1E, MTAP, MTCL1, MTMR14, MYCBP2, MYL11, NAA15, NAB2, NADSYN1, NANOS3, NCAPG2, NCAPH2, NCBP2L, NCK1, NCR3, NDST4, NDUFA8, NDUFAF2, NEDD4, NEDD9, NEFH, NEK4, NF1, NGEF, NKX2-1, NKX2-3, NKX2-8, NKX3-1, NLRP5, NME4, NMNAT2, NOL3, NOP53, NOS3, NOTCH1, NOTCH4, NOX4, NPL, NPNT, NPTN, NR0B1, NR4A2, NRCAM, NRDE2, NRP1, NSUN2, NT5C1B, NTN1, NTRK2, NTRK3, NUCKS1, NUP107, NUP85, NUPR1, OAS3, OCA2, OCIAD2, OLA1, OPRK1, OPTN, OR10J1, OR13D1, OR14A16, OR14K1, OR2M4, OR2Z1, OR4D5, OR51E2, OR52B4, OR52K1, OR6C70, OR7C1, OTOF, OXER1, P2RX7, P2RY12, PAK2, PAN3, PARD6A, PARP1, PARP16, PASD1, PAX6, PCGF2, PCID2, PCK1, PCM1, PCSK1, PCSK6, PDE12, PDGFD, PDHX, PDIA3, PDIA4, PDXK, PECAM1, PELI1, PFDN5, PHKG1, PHLDB2, PIAS4, PID1, PIH1D1, PIK3CD, PIK3R6, PINK1, PINX1, PITX3, PKD1L1, PKLR, PLA2G10, PLA2G15, PLA2G2C, PLCB1, PLCB3, PLCD1, PLCG1, PLD2, PLD6, PLEKHM1, PLOD2, PLXNA4, POC1B, POLR2G, PPARG, PPBP, PPP1R16B, PPP2CB, PPP2R1A, PPP2R1B, PPP3CA, PRELID1, PRICKLE1, PRKAA1, PRKAA2, PRKCB, PRKCD, PRKCG, PRKCI, PRKCZ, PRKD2, PSEN1, PSEN2, PSMB11, PSMB2, PSMC3, PSMD10, PSMD12, PSMD14, PSMD4, PSMD7, PSPH, PTK2B, PTPN22, PTPN23, PTPRD, PTPRM, PTPRO, PXDN, PYHIN1, PYM1, QDPR, RAB3D, RANBP2, RANGAP1, RAP1B, RASAL3, RASGRF1, RASGRP3, RASIP1, RASL11B, RASSF10, RB1, RB1CC1, RBBP7, RBM3, RBMXL1, RCC2, RCN3, RELA, RGCC, RGL3, RING1, RNF125, RNF135, RNF138, RNF144A, RNF19A, RNF7, RNH1, ROR1, ROR2, RP1, RPAP1, RPL22, RPL26L1, RPL27, RPL7, RPS12, RPS15, RPS3, RPTOR, RRAGD, RRS1, RTN4RL2, RUFY3, RXFP1, RYR1, S100A2, SARAF, SARM1, SASH3, SCN2B, SCN5A, SCNN1B, SCRIB, SDHC, SEC16B, SELENON, SEMA4A, SEMG1, SERINC5, SERPINA1, SERPINA10, SERPINF1, SFRP1, SFRP2, SFTPA2, SGPL1, SH3RF1, SHH, SHLD2, SHROOM3, SIAH2, SIX1, SIX4, SKA3, SLC11A2, SLC12A1, SLC12A9, SLC17A6, SLC17A8, SLC22A25, SLC24A5, SLC25A46, SLC2A12, SLC2A4, SLC30A1, SLC31A1, SLC35G1, SLC39A7, SLC45A1, SLC4A4, SLC6A17, SLC6A8, SLC7A5, SLC8A1, SLC8A3, SLCO2A1, SMAD3, SMAD4, SMAD7, SMARCA2, SMARCA4, SMCR8, SNCA, SNRNP35, SNX16, SNX4, SOD1, SOS2, SOX2, SPAG9, SPDL1, SPDYE1, SPO11, SPP1, SPTBN5, SSBP1, SSX2IP, STAP1, STAT1, STEAP2, STK32B, STX4, STXBP1, STYXL1, SULF1, SULT1C3, SUMO1, SUPT20HL2, SYAP1, SYMPK, TACR1, TADA2B, TAF9, TAPBP, TBC1D10A, TBC1D21, TBL1X, TBX2, TBX4, TCTN1, TEAD4, TEX101, TEX14, TGFB2, THBS4, THOC1, THOC2, THSD7A, TIAM1, TIMM10B, TIMP4, TIPE3, TJP1, TMEFF2, TMEM102, TMEM108, TMEM184A, TMEM201, TMEM219, TMOD2, TNF, TNFRSF10B, TNFRSF1A, TNFRSF9, TNIP3, TNNI3, TOP1, TOP2B, TOR1AIP2, TPM1, TPPP3, TPRN, TRAF2, TRAF3, TRAF6, TRDMT1, TREM2, TRMT13, TRMT2B, TRPM2, TRPM7, TSC2, TTBK2, TTPAL, TUBA1C, TUBA3C, TWSG1, TYK2, UBC, UBE2K, UBE3D, UBR5, UFL1, UGT1A8, ULK2, UNC13C, USP14, VAMP2, VASP, VCP, VEGFA, VEZT, VIL1, VIP, VPS16, VPS18, VPS72, VTA1, WDPCP, WDR54, WDTC1, WIPF1, WIPI1, WNT11, WT1, XAB2, ZBTB7B, ZBTB8A, ZC3H12B, ZDHHC21, ZFP36L2, ZIC3, ZNF500, ZNF555, ZNF746, ZNF827, ZNF836, ZNF846, ZP3, ZWILCH

Column: mmc5.xlsx-h_all_v2022_1_Hs_symbols-Unnamed_225
Genes (853): AACS, AARS1, ABCA13, ABCA4, ABCB9, ABCC6, ABCC8, ABRA, ACBD7, ACO1, ACOX2, ACSBG2, ACSL1, ACTL6A, ACTR10, ACVR1, ADA, ADAM10, ADAM17, ADAM9, ADAMTSL3, ADCY6, ADGRB1, ADRA1A, ADRB2, AGTR1, AIMP1, AKIRIN2, AKR1C3, AKR7L, AKT1, AKT2, ALKBH5, ALOX5, AMOTL1, ANAPC2, ANGPT4, ANKRD1, ANKRD27, ANXA1, ANXA6, AOC2, AP5B1, APEX1, APOA1, APOBEC3G, APOBR, APOC1, APOH, APP, APPL2, AQP11, ARFGEF3, ARX, ASPH, ASXL1, ATAD5, ATF4, ATG5, ATOH1, ATP2B1, ATP2C1, ATP7B, AUH, AURKAIP1, AVPR2, AXL, B3GALNT2, B3GALT2, B4GALNT1, BAK1, BCAN, BCAS3, BCAT2, BEST1, BEST3, BFSP1, BFSP2, BICD2, BMI1, BMP7, BOK, BPNT2, BPTF, BRK1, BRSK2, BSG, BTBD8, BTNL9, BTRC, C9orf72, CACNA1F, CALML5, CARD11, CASP8AP2, CASP9, CAV1, CBLB, CCL7, CCN3, CCN6, CCNG2, CCNH, CD207, CD244, CD2AP, CD3E, CD74, CD9, CDC42BPB, CDC42BPG, CDC42SE2, CDH1, CDK19, CDK5R1, CDKL5, CELA1, CEMIP, CENPA, CENPM, CENPN, CENPX, CEP131, CHAF1B, CHCHD10, CHCHD4, CHIA, CHST11, CIDEA, CISH, CLDN3, CLDN5, CLEC7A, CLIC6, CLIP3, CLSTN2, CNKSR3, COL16A1, COL4A4, COL6A5, COMMD1, COPS6, COPZ2, CORO1C, COTL1, CPA2, CPNE5, CRHR1, CROCC, CS, CSN1S1, CSN2, CSRP1, CTBP2, CTF1, CTH, CTNNB1, CX3CL1, CXCL6, CXCR2, CYP1A2, CYP51A1, CYTH1, DACH1, DAG1, DAPK2, DAXX, DCD, DCDC2, DCPH1, DCTN1, DDA1, DDO, DDR2, DDX3X, DECR1, DEFB104A, DENND4B, DGAT2, DGCR8, DGKI, DHX32, DHX36, DIAPH1, DISC1, DIXDC1, DLG2, DNAH2, DNM3, DOCK2, DPF2, DPM2, DPP10, DPY19L3, DRAXIN, DRD1, DSC1, DTNB, DTNBP1, DTX3L, DUSP3, DVL1, DXO, E4F1, EBAG9, EDN2, EFHB, EFR3A, EHD2, EIF2AK1, EIF2B4, EIF2B5, EIF2S3, EIF3H, EIF3K, ELAC2, ELL3, ELOVL6, ENTPD5, EPHB2, EPN2, EPOR, EPS15L1, ESR1, ETF1, EXT1, EXTL1, EZH2, F2, F2R, F8A2, FABP1, FAF2, FAM241A, FANCD2, FASTKD2, FAT4, FBLIM1, FBLN1, FBXL17, FBXL22, FBXW7, FBXW8, FCGRT, FERD3L, FFAR2, FGA, FGF1, FGF18, FGF5, FGF6, FGFBP1, FGFRL1, FGG, FGR, FH, FHL2, FLCN, FMN2, FNIP2, FOLR3, FOXD1, FOXE1, FOXJ1, FREM1, FSHB, FURIN, FZD1, FZD2, FZD6, FZR1, GABRG3, GADD45A, GAS6, GATA1, GATA4, GATA5, GBA1, GBP2, GCK, GEMIN4, GFI1, GJA5, GLB1, GLRA2, GNAI3, GON4L, GORASP1, GPR156, GPR157, GRIA3, GRIN2A, GRM3, GRN, GSTP1, GTPBP4, GUCA1B, GUCA1C, GUCY1B1, H2AC14, H2AC20, H2BC17, H2BC7, H3C10, H3C4, H4C5, HCFC1, HDAC8, HDX, HECTD1, HELZ2, HES1, HES6, HIKESHI, HIP1R, HLA-A, HLA-DRB1, HLA-G, HNMT, HOXA13, HOXA4, HOXD10, HRH1, HSD17B10, HSD17B8, HSD3B2, HSP90AB1, HSPA1A, HSPH1, HTR2B, HTR3A, HTRA1, HYAL2, IFNA16, IFNA2, IFNAR1, IFT140, IGF2R, IGFBP3, IGL, IL12RB1, IL15RA, IL18, IL1B, IL2, IL4, IL4I1, IL6, ILRUN, INHA, INPP5D, INSM1, INSR, IQUB, IRAK2, IRF3, IRGQ, IRS1, IRX3, ISM2, ITGA2, ITGB3, ITLN1, JAG1, JAG2, JAGN1, JAK2, JAKMIP1, KANSL1L, KBTBD8, KCNA5, KCNA7, KCNC4, KCNIP3, KCNJ2, KCNS2, KDM4A, KIF25, KIF2A, KIF2B, KIF5B, KIFBP, KISS1R, KLC2, KMT5B, KRTAP9-3, LACRT, LAMP1, LARP1, LARP7, LBP, LCK, LEF1, LGALS1, LGALS3, LGALS9B, LHX3, LIN28A, LLGL1, LMOD3, LOX, LOXL1, LPAR1, LPAR3, LRRC8E, LSM14A, LTA, LTA4H, LYN, MACROH2A2, MAGEA3, MAGED1, MAGEF1, MAP10, MAP1B, MAP1LC3B, MAP2K6, MAPK1, MAPK14, MAPK3, MAX, MBL2, MBTPS2, MCCC1, MCHR2, MCM5, MDH2, MECP2, MEFV, MEIS1, MELK, MELTF, MEOX1, METTL21C, MGMT, MGST2, MICAL1, MID1, MINAR1, MLC1, MMP27, MMP8, MNAT1, MPPE1, MRGPRX2, MRPL17, MRPL19, MRPL52, MRTO4, MSH2, MSRB2, MT-ND2, MT-ND6, MT1F, MTMR1, MTMR9, MYEF2, MYO1B, MYOCD, MYORG, NAA11, NAA50, NAE1, NALCN, NAPA, NCOA4, NDNF, NDUFA9, NEDD4, NEFL, NEURL1, NEUROD2, NEXN, NF1, NF2, NFKBIZ, NHERF4, NKAP, NKX6-1, NKX6-3, NLGN1, NLRP2B, NMD3, NPAT, NPS, NR4A3, NR5A2, NRAP, NSD2, NSG1, NSL1, NTRK1, NTRK3, NUDT1, NUDT16L1, NUP133, OAT, ODF2, OFD1, OPHN1, OPN1LW, OPN1SW, OPN5, OPRPN, OR10H5, OR1L6, OR2V1, OR2W3, OR52A5, OR52I1, OR52I2, OR6Q1, OSTN, OTUD7B, P2RX7, P2RY6, PABPC1L, PAK1, PAN3, PANK4, PARL, PARP1, PARP15, PATL2, PBX1, PCID2, PCK1, PCK2, PCNT, PCSK9, PDE4B, PDGFA, PDGFD, PDXP, PEAK3, PECAM1, PELI3, PEX12, PFN1, PGM5, PHC1, PHKG2, PI3, PIH1D1, PIK3CA, PIK3CG, PIP4K2A, PKM, PKP4, PLA2G2E, PLA2G2F, PLA2G6, PLB1, PLCG1, PLCG2, PLCXD2, PLEKHF2, PLEKHG7, PLIN1, PLK5, PLXNA3, PLXNA4, PML, PMM1, PNPLA2, PNPT1, POGLUT2, POMZP3, PPARA, PPIA, PPIL6, PPM1B, PPP1R15A, PPP1R1B, PPP1R42, PPP2CA, PPP2R5D, PPP3CA, PPP4R2, PRICKLE4, PRKAA2, PRKCD, PRKCI, PRKN, PRMT1, PRNP, PRRC2C, PRTN3, PSMB10, PSMB4, PSMB8, PSMD1, PTBP1, PTEN, PTGS2, PTPA, PTPN23, PTPRO, PTPRR, PTTG1, PUM2, PYCARD, PYDC1, RAB1A, RAB3A, RAB6C, RAB8A, RAC3, RADX, RANGAP1, RAP1GDS1, RAPGEF2, RBBP8, RBM4, RBP4, RBPJ, RFLNA, RGPD3, RHBDD3, RICTOR, RIOK3, RIPK1, RLIM, RNASEK, RND3, RNF135, RNF2, RNF220, RNF40, RNF8, ROCK1, ROCK2, ROR2, RORA, RPF1, RPS15, RPS16, RPS27A, RPS6KB1, RRAS, RRH, RSPH9, RTP4, RTP5, S100A7, S100P, S1PR1, SALL1, SCFD1, SCGB3A1, SCN2A, SCN3A, SCX, SDC4, SDHD, SEC13, SEC14L1, SECISBP2, SELENOK, SELENON, SEMA3E, SEMG2, SENP2, SEPTIN7, SERPINB1, SERPINE2, SERPINF1, SERPING1, SETD1A, SETD4, SEZ6L2, SFN, SFPQ, SFRP2, SGMS1, SH2D6, SH3BP1, SH3GLB1, SHB, SHLD2, SIPA1, SIRPA, SIRT1, SIRT4, SIRT7, SIX3, SKI, SLC12A2, SLC12A8, SLC16A12, SLC1A1, SLC22A2, SLC26A3, SLC27A1, SLC2A8, SLC30A5, SLC31A2, SLC35G1, SLC35H1, SLC39A10, SLC41A1, SLC44A5, SLC4A10, SLC4A5, SLC4A7, SLC5A1, SLC5A6, SLC6A7, SLC8B1, SLC9A7, SLC9A9, SLCO1A2, SLFN14, SLIT2, SLITRK3, SMAD7, SMARCA4, SMARCB1, SMTNL2, SNAI2, SNAPIN, SNCA, SNCAIP, SNTA1, SOD1, SORL1, SP1, SPAG17, SPAG6, SPDYE4, SPG21, SPTBN4, SRARP, SRCIN1, SRI, SSTR4, ST18, STAC3, STAT6, STC2, STK11, STMN1, STS, STUB1, STX12, STXBP3, SULF2, SYNE2, SYT10, SYT12, SYT8, TAF11, TAF2, TALDO1, TAS2R60, TBC1D2B, TBC1D9B, TBX20, TBX3, TBXA2R, TCF7, TDRD1, TEAD3, TEK, TET3, TGFBR1, TICAM2, TIMM13, TIPIN, TKT, TLCD3B, TLR2, TLR4, TLR9, TMEM63B, TMEM64, TMEM80, TMUB1, TNFRSF11B, TNFSF13, TNNT2, TNPO3, TNRC6C, TOP3A, TP53, TPBG, TPX2, TRAF3, TRAF5, TRAK2, TRAPPC9, TREM1, TREM2, TRIB2, TRIM11, TRIM29, TRIM39, TRIM69, TRIM8, TRIP13, TRMT112, TRPV2, TSC1, TSG101, TTF2, TUBA1B, TUBAL3, TUBB, TUFM, TYROBP, TYW2, UBAP2L, UBE2A, UBE2J1, UCN, UMOD, UNC13D, USP12, USP25, USP50, UVRAG, VAMP7, VASH2, VAX2, VCX, VDAC2, VIPR2, VRK3, WAS, WASF1, WDPCP, WNT2B, XCL1, XCL2, XRCC6, YBX3, YIPF6, YTHDC2, YTHDF3, ZBTB8A, ZC3H12A, ZDHHC14, ZDHHC21, ZDHHC5, ZDHHC8, ZFP57, ZKSCAN5, ZNF569, ZNF600, ZNF791, ZP3, ZP4, ZRANB3

Column: mmc5.xlsx-h_all_v2022_1_Hs_symbols-Unnamed_226
Genes (845): ABCA5, ABCB11, ABCC8, ABHD17B, ABL1, ABO, ACE2, ACOX3, ACSL1, ACSL3, ACTB, ACTG1, ACTL6A, ACTN2, ACVRL1, ADCY1, ADGRA3, ADGRE2, ADGRF4, ADRA2A, ADRA2C, ADRB3, AGTR1, AGTR2, AGTRAP, AIFM1, AKAP4, ALAD, ALCAM, ALG12, ALG13, ALKAL1, ALOX12B, ALOX15B, AMFR, ANAPC13, ANG, ANGPT2, ANKLE1, ANKRD23, ANKRD6, ANXA1, ANXA2, ANXA6, APOA2, APOBEC4, APOD, ARHGAP35, ARHGAP4, ARHGAP40, ARHGAP44, ARHGEF4, ARID1B, ARL1, ASCL1, ATL1, ATP11B, ATP1A2, ATP1A4, ATP2B4, ATP6V0E2, ATP7A, AUTS2, AVPR1A, AZU1, B3GALNT2, B3GALT1, BAAT, BANF1, BCL10, BCL2, BCO1, BHMT2, BLOC1S5, BMP2, BMP2K, BMP7, BMP8A, BMPR1A, BNC1, BNIP1, BNIP3, BOC, BOD1L2, BPIFA2, BTN2A1, C1QBP, CA4, CACNA1B, CACNA1S, CACNG5, CADM1, CALHM1, CALM1, CAMK1D, CAPN3, CASR, CAT, CATSPER4, CAV3, CBLL2, CBR4, CBS, CCDC57, CCDC66, CCDC88C, CCL8, CCN1, CCN2, CCN4, CCN5, CCNB1, CCND1, CCNH, CCNYL1, CCZ1B, CD2AP, CD38, CD3E, CD40, CD46, CD74, CD9, CDH23, CDK1, CDK20, CDKAL1, CDON, CDY2A, CEACAM1, CELA2A, CENATAC, CEP250, CEP295, CEP89, CER1, CHD7, CHMP3, CHMP4C, CHMP6, CKAP5, CLDN14, CLEC3B, CLTRN, CNNM4, CNTN2, COL4A5, COMP, COPB1, COPS8, COX6A1, CPA3, CPSF3, CREB3L1, CRIP1, CRISPLD2, CRYAA, CRYBA1, CRYM, CSF1, CTSO, CUL5, CX3CL1, CXCR4, CYP1B1, CYP27B1, CYSLTR2, DAB2, DAD1, DAP, DAPK3, DBR1, DCAF15, DCAF4, DDX28, DEFA5, DHX36, DHX9, DIS3, DKK3, DLG1, DLG3, DLL4, DMTN, DNAAF3, DNAAF8, DNAJA1, DNM3, DOCK2, DPH1, DPM1, DRD1, DRD2, DSCAM, DSG1, DTX1, DUOX2, DUSP11, DVL2, E2F7, EAF2, EBF1, EDN1, EDN3, EFEMP2, EHBP1, EIF2B2, EIF2S3B, EIF3E, EIF3H, EIF3I, EIF4A3, EIF4E, EIF4E1B, ELOVL3, ELSPBP1, EMP2, EMX1, EP300, EPC1, EPHB3, EPHX1, EPHX2, EPS15L1, EPX, ERBB2, ERBB4, ESRRA, ETV2, EXO1, EXOSC4, EXT2, EXTL2, F7, F8A3, FABP2, FADD, FAM120B, FANCD2, FBXO5, FBXW7, FERMT1, FFAR4, FGB, FGF1, FGF2, FGF20, FGF22, FGF6, FGF7, FGL1, FIGNL1, FLT3, FMN2, FOXC2, FOXR2, FRRS1L, FSCN3, FTSJ3, FXR1, FXYD1, FZD7, GAB1, GABRA5, GABRB1, GAS2L2, GAS6, GATA2, GATA6, GBP1, GBP3, GBX1, GDF10, GHSR, GID4, GINS1, GIT1, GLIS1, GLRB, GNAL, GOPC, GPAT3, GPATCH2, GPC3, GPD1L, GPER1, GPR101, GPR153, GPR171, GPSM2, GPSM3, GREM1, GRIA4, GRIN2B, GRM3, GRM5, GRP, GSX1, GUCA2A, GUCY2C, H2BC21, H2BC3, H3-4, H3C2, H3C6, H3C7, H4C13, HARS1, HDAC1, HDAC8, HES1, HGS, HGSNAT, HIPK1, HIPK2, HLA-B, HLA-DRB3, HLX, HMCN2, HMGCR, HMGN3, HMOX1, HNRNPAB, HNRNPM, HOXA5, HOXC13, HOXD12, HS3ST6, HSD3B7, HSF1, HSP90AA1, HSPA1B, HSPA2, HSPA9, HSPD1, HTR2A, HTR2C, HTR3C, HTR3D, HYAL2, HYAL4, IDO1, IFNB1, IFNG, IGF1R, IGF2, IGLL1, IL10, IL12RB2, IL1A, IL20RB, IL23R, IL32, IL36B, IL4, IL4I1, IL6R, IMPA1, INHBA, INPP4A, INPP4B, INSR, IP6K2, IQSEC1, IRF1, IRF4, IST1, ITGA1, ITGA2, ITGAM, ITGB1BP1, ITGB3, ITGB4, JAM3, KALRN, KAT2B, KCNA10, KCNA6, KCNB1, KCND1, KCNE5, KCNIP2, KCNJ11, KCNK10, KCNK18, KDR, KEAP1, KIF11, KIF13A, KIF1A, KIF22, KIF5C, KIF6, KIFAP3, KIFC3, KITLG, KMT2B, KMT2D, KRAS, KRT18, KRT6C, KRTAP9-8, LAMA1, LAMB4, LAS1L, LAX1, LCAT, LEF1, LGALS9, LHX2, LIMCH1, LOXL2, LPCAT2, LPL, LRRC4, LTF, LYN, MAG, MAP1LC3B2, MAP1LC3C, MAP2K2, MAP2K7, MAP9, MAPK1, MAPK14, MAPK3, MAPK8, MAPKAPK3, MAPRE3, MAPT, MARCKS, MAS1, MAST2, MAST4, MCM6, MCOLN1, MCPH1, ME1, MED30, MEIS2, MEOX2, MET, METTL14, MGAT2, MICB, MKRN2, MMP1, MMP12, MMP14, MMP3, MOS, MPPE1, MSL3B, MSX1, MT-ND3, MT1G, MTM1, MTMR8, MTOR, MTRR, MUC1, MUS81, MYBPC3, MYO16, MYO18A, MYT1L, NAV3, NBEAL2, NCSTN, NDRG4, NDST1, NDUFA10, NEFL, NEGR1, NELL1, NEUROD1, NF1, NFATC4, NHP2, NKX2-1, NLGN1, NLN, NLRP12, NLRP7, NMUR2, NNAT, NOX1, NOX4, NPC1L1, NPHS1, NPM1, NPSR1, NR2E1, NR2F2, NR4A2, NR4A3, NR5A1, NRGN, NSL1, NSMCE1, NT5C3B, NTRK2, NUAK2, NUP37, NUPR1, OGDH, OGT, OPHN1, OR1L3, OR1Q1, OR2L13, OR2T8, OR4F3, OR51D1, OR51E1, OR51M1, OR7A17, OR9I1, OTUD1, OTUD5, OXSR1, OXT, PAEP, PAFAH1B1, PARD3B, PARP9, PATL2, PAX6, PBX2, PBXIP1, PCM1, PCP2, PCSK1, PCSK2, PCSK6, PDE3B, PDE4B, PEF1, PEX13, PFN2, PFN4, PGC, PGLS, PGLYRP4, PHF2, PIDD1, PIK3CA, PIK3R1, PIKFYVE, PINK1, PINX1, PIP5KL1, PITX2, PIWIL2, PKM, PLA2G1B, PLCB1, PLCG1, PLCG2, PLEKHA8, PLG, PLK3, PLXNA3, PLXNA4, PLXNB2, PMM2, PNKD, POLB, POLE3, POLR3H, PPA2, PPARD, PPARG, PPBP, PPIA, PPM1B, PPP1R3B, PPP2CA, PPP2R1A, PPP2R3C, PPP2R5A, PRAG1, PRDM14, PRICKLE2, PRKAB1, PRKCD, PRKCE, PRKCG, PRKD1, PRKD2, PRLH, PRLR, PROM2, PROP1, PRPF40B, PRRC1, PRSS55, PSMB10, PSMB9, PSMC4, PSMD14, PSRC1, PTCD2, PTEN, PTGER4, PTGS2, PTK2B, PTPN11, PTPN22, PTPRD, PTPRS, PYHIN1, QRFP, RAB15, RAB1A, RAB2A, RAB43, RAB5A, RAB9B, RAC1, RAC3, RANBP17, RAP1GDS1, RARS1, RASGEF1A, RBL1, RBM4, RBMY1A1, RC3H2, RCVRN, RDH12, RDH16, RECQL5, RFK, RGCC, RGMA, RGN, RGS13, RGS7BP, RHBDD1, RIC8A, RIMS1, RIMS2, RIPK2, RMI1, RNF144B, RNF168, RNF4, RNPC3, RORC, RPE65, RPL38, RPL7A, RPS17, RPTOR, RSL24D1, RSPO1, RTN4, RTN4R, RTP4, RUSC1, RUVBL1, RXRA, RYBP, S1PR3, SAA1, SAMD14, SAMTOR, SAXO6, SCEL, SCGB1A1, SCN10A, SCN4A, SDCBP, SDCBP2, SDHA, SELE, SENP1, SERPINA1, SERPINA4, SESN2, SETX, SFPQ, SGIP1, SH3BP5L, SH3GL2, SH3RF1, SHB, SHH, SIAH2, SIGMAR1, SIL1, SIN3A, SIRT2, SIRT6, SIRT7, SLAMF1, SLC12A3, SLC1A2, SLC22A1, SLC22A10, SLC22A11, SLC25A14, SLC29A1, SLC2A3, SLC30A2, SLC30A7, SLC38A6, SLC45A2, SLC5A3, SLC6A4, SLC9A7, SLFN13, SLIT2, SMAD3, SMARCA1, SMARCA5, SMARCB1, SMARCC1, SMO, SMPD1, SMTNL2, SMURF1, SNAP23, SNAP91, SNX6, SNX9, SOD1, SOD2, SOST, SOSTDC1, SOX11, SOX17, SOX9, SPG11, SPICE1, SPOUT1, SPRED1, SPTBN4, SREBF1, SRFBP1, SRSF6, ST3GAL4, STK33, STRN, STXBP1, SUCLG2, SULT4A1, SUPT7L, SYDE2, SYK, SYT7, TAC1, TAF1, TAF12, TAF4, TBC1D2B, TBC1D7, TBXAS1, TCF7L2, TEAD2, TFDP3, TFIP11, TGM1, TICAM1, TICAM2, TIMM10, TMED3, TMEM120A, TMEM79, TMPRSS11B, TMSB15B, TNF, TNFRSF10C, TNFSF11, TNFSF4, TNN, TOGARAM1, TOGARAM2, TP53, TPM1, TRAF5, TRAF6, TRAK2, TREM2, TRIM72, TRPC5, TRPM4, TRPV2, TRPV6, TSC1, TTF1, TTK, TTL, TTLL3, TTN, TTYH3, TXNDC16, UBB, UBC, UBE2B, UBE2I, UCHL1, UFC1, UFL1, UGT3A2, UNC80, UQCC2, UQCC3, USP47, USP6NL, UTP23, UTRN, VAMP7, VEGFB, VEGFD, VEPH1, VIL1, VPS37B, VPS72, VTCN1, WDR19, WDR75, WNT10A, WNT11, WNT16, WNT2, WNT9A, WWC1, WWTR1, XCL2, XRCC5, XRN2, YBX3, ZBTB10, ZBTB46, ZC3H12A, ZEB1, ZFPM2, ZFYVE1, ZNF296, ZNF304, ZNF564, ZNF570, ZNF782

Column: mmc5.xlsx-h_all_v2022_1_Hs_symbols-Unnamed_227
Genes (838): A2M, AAMP, ABCA5, ABCD1, ABHD14B, ABL1, ACACB, ACBD7, ACE, ACSL4, ACSM6, ACTN3, ACTN4, ACVR1, ADAM17, ADAMTSL2, ADD1, ADGRF5, ADGRL2, ADRA2C, ADRB3, AKAP5, AKNA, AKT1, ALMS1, AMBP, ANGPT2, ANKRD23, AP1AR, APOA2, APOA4, APOC2, APOE, APPL1, AQP4, ARF4, ARF6, ARFIP2, ARHGEF2, ARID5B, ARMC12, ARMC8, ARRB2, ASF1A, ASIC1, ASIC4, ASS1, ATAD1, ATAT1, ATF2, ATF4, ATF6, ATG3, ATG5, ATIC, ATP1A2, ATP1B1, ATP2B2, ATP2B4, ATP6V0D2, ATP7A, ATXN10, B3GNT2, B3GNT4, B9D1, BACE1, BAK1, BBS4, BCAN, BCKDHA, BCL2, BCL7C, BIRC5, BLID, BMP4, BMPER, BMPR1B, BMPR2, BMX, BNIP3, BOK, BRD2, C1RL, C3, CA9, CACNA2D1, CACNG4, CALM2, CALR, CAMK4, CAP2, CARD9, CASP4, CASR, CCDC13, CCL11, CCN4, CCP110, CCT5, CD19, CD244, CD2AP, CD34, CD40LG, CD44, CD84, CD99L2, CDC14B, CDC20, CDC42, CDC73, CDK16, CELA2B, CEMIP, CENPO, CENPS, CETN2, CFAP300, CFAP97D1, CFD, CFLAR, CHD7, CHMP4A, CHMP5, CHMP7, CHRDL1, CHST2, CIAPIN1, CIRBP, CLASP2, CLDN20, CLEC3B, CLVS2, CNGB3, CNIH3, CNTF, CNTN2, COL20A1, COL4A6, COPS5, CPB1, CPEB4, CPNE6, CRACR2A, CREB1, CREB3L4, CRK, CRLF1, CRYAB, CSF1R, CSRP2, CTCFL, CTNS, CTRL, CTSD, CTSS, CXCL1, CYP11A1, DAB1, DAD1, DALRD3, DAOA, DAXX, DBH, DCLK1, DDI2, DDX3X, DDX47, DEFB1, DENND2C, DERL1, DIRAS1, DISP1, DKC1, DLG2, DLG4, DLL1, DNAJA1, DNAJC13, DNAJC3, DPH2, DPM1, DPM2, DPP7, DRD2, DRD3, DSC1, DSG1, DSP, DST, DTL, DVL3, DYRK1A, DZIP1, E2F1, ECE1, EDN1, EDNRA, EFNA1, EGR1, EIF2AK2, EIF2B5, EIF3E, EIF3J, EIF4A1, EIF4EBP1, EIF4G1, EIF4G3, EIF6, ELMOD3, ELN, ELOB, ELOC, EMP2, EMX2, EPGN, EPHA1, EPHB3, EPHB4, EPRS1, ERBB2, ERBB3, ETV4, EXT1, EXTL3, EZH2, EZR, FABP3, FAM110C, FANCG, FAP, FAS, FATE1, FBH1, FBLL1, FBN1, FBXO11, FBXO22, FBXO5, FEN1, FGD1, FGD2, FGD3, FGF19, FGF2, FGF4, FGF7, FGF8, FGR, FHOD3, FKBP1A, FKBP1B, FLRT3, FLT3, FMC1, FOXF2, FOXJ1, FOXM1, FOXO3, FOXO4, FOXP3, FTH1, FTHL17, FXYD3, FYB1, FYN, FZD1, FZD9, GABARAPL1, GABRA6, GABRR3, GAS6, GATA3, GATC, GBA1, GBX2, GCH1, GCLC, GEM, GFRAL, GGT1, GJB2, GLA, GLIPR2, GLTPD2, GLUD1, GMCL1, GNAO1, GOLGA1, GPC3, GPER1, GPM6A, GPR132, GPR137B, GPX1, GRID1, GRIN2C, GRINA, GRIP1, GRK2, GRM6, GRM8, GRWD1, GSX2, GTF2F2, GUCA2B, GUCY2F, H1-5, H2AC20, H2AC4, H2BC13, H3-5, H4C1, H4C13, H4C14, H4C5, HAPLN4, HAUS6, HAVCR2, HDAC2, HDAC3, HEG1, HELZ2, HHIP, HIF1A, HLA-DRB1, HLA-E, HMGCS1, HNRNPC, HOXA6, HOXD13, HPN, HPS1, HSP90AB1, HSPA1A, HSPA9, HSPBP1, HSPD1, HSPE1, HTR2A, HTR3A, HYAL2, ID1, IFIH1, IFNAR2, IFNG, IFT54, IFT81, IGF1, IGF2, IGSF1, IHH, IKBKB, IL13, IL17RA, IL18R1, IL1B, IL37, IL4R, IL6, IL7, ILK, IMPA2, INAVA, INHBB, INPP5K, INS, INSR, IRF3, IRF5, IRF8, ITGA4, ITGA6, ITGAV, ITGB1, ITGB2, ITGB5, ITPR1, JUN, KAT2A, KCNAB2, KCNB1, KCNC1, KCND2, KCNIP1, KCNIP3, KCNJ1, KCNS3, KDR, KIAA0319, KIF18B, KIF20A, KIF2A, KIFC1, KIFC3, KIRREL1, KIT, KLHL9, KMT5C, KPNB1, KRT76, KRT80, KRTAP17-1, LARS2, LATS1, LCMT2, LCP2, LDAF1, LDLR, LEF1, LEFTY1, LGALS9B, LGI1, LGI3, LHX1, LIF, LIMA1, LIPK, LMNTD2, LPIN1, LPP, LPXN, LRRK1, LRSAM1, LSM4, LYZ, MAN2A1, MAP1A, MAP2K1, MAP3K13, MAP6D1, MAPK15, MAPKAP1, MARCHF1, MAVS, MAX, MBTPS1, MC3R, MCC, MCM7, MCOLN2, MCU, MDGA1, ME2, MECP2, MED12, MED19, MEFV, MFNG, MIDN, MIF, MLH1, MLST8, MMP1, MMP2, MMP8, MMS19, MNDA, MOSPD2, MRE11, MSH6, MSMP, MSX2, MT-ND4, MT1H, MTLN, MTX1, MVP, MYBPH, MYO1E, MYO9A, NAPEPLD, NBEAL2, NBN, NCSTN, NDUFAB1, NDUFAF2, NECTIN1, NEDD4L, NEUROG1, NF1, NFATC4, NFE2L2, NGF, NHERF1, NIN, NKX2-3, NLRP2, NMB, NMUR1, NMUR2, NOCT, NOD2, NQO1, NQO2, NR0B2, NR4A1, NR4A3, NRAP, NSUN3, NUP62, NUP98, OBP2B, OCRL, OGG1, OPRM1, OR14A16, OR1L8, OR2T3, OR2V2, OR4D9, OR4E2, OR6C76, OR8D4, OR9Q1, OTOL1, OTOP1, OXTR, P2RY14, P4HB, PAFAH1B1, PAK1, PAN3, PANK3, PAPPA, PARD6A, PARP9, PASK, PBK, PCBP2, PCK2, PDCD1LG2, PDCD5, PDE4B, PDE4D, PDE6A, PDGFB, PDGFC, PDGFRA, PDS5B, PEX5L, PHB1, PI3, PIK3C2A, PIK3CA, PIK3CB, PIK3R2, PIK3R4, PIK3R6, PITPNB, PKD1L1, PKD1L3, PLA2G3, PLA2R1, PLAT, PLCB1, PLCG2, PLD1, PLEC, PLEKHO1, PLK5, PNLIP, PNPT1, POFUT3, POLE4, POR, PPARG, PPIA, PPIB, PPID, PPM1F, PPM1H, PPP1R8, PPP1R9B, PPP2R3C, PPP2R5A, PPP2R5D, PPP3CA, PPP4R2, PPP5C, PPT1, PRAP1, PRDM15, PRKAA1, PRKAB2, PRKACG, PRKAR1B, PRKCA, PRKCH, PRKCZ, PROX1, PRPF31, PSD, PSMB2, PSMG2, PTGDS, PTGS2, PTH, PTK2B, PTTG1, PURA, PUS7, PYCARD, PYGO2, PYHIN1, RAB13, RAB29, RAB3A, RAB9A, RAC3, RAD9B, RAE1, RALGDS, RAN, RASAL3, RASGRP3, RB1, RBL2, RC3H1, RCAN1, RCC2, RECK, RELN, REN, REST, RETREG1, RGL3, RGS2, RHOJ, RHOU, RIC1, RIOK1, RNASE7, RNF152, RNF167, RNF5, ROBO3, ROCK1, ROCK2, RP9, RPE, RPGRIP1L, RPL26, RPP25, RPS19, RPS3, RPS6KB1, RTN4, RUVBL1, RXRB, SAFB, SAMHD1, SAP30L, SAR1B, SASH3, SCN4B, SCYL2, SDC4, SEC24C, SEH1L, SELE, SELENOS, SEMA7A, SEMG1, SERPINA12, SERPINB5, SERPING1, SESN2, SETX, SF3B1, SGMS1, SGO2, SH3BP1, SH3RF1, SHH, SIGLEC1, SIK1, SIN3A, SIPA1, SIRT2, SIRT6, SLC12A4, SLC15A3, SLC1A1, SLC1A3, SLC1A5, SLC22A4, SLC25A3, SLC26A5, SLC2A5, SLC2A7, SLC30A3, SLC38A2, SLC38A8, SLC44A4, SLC4A9, SLC6A9, SLC8B1, SLC9C1, SMARCA4, SMARCC1, SMARCC2, SMC1B, SMO, SMOC2, SMURF1, SNAI1, SNCA, SNN, SNX1, SNX16, SOCS2, SOCS3, SORL1, SOX15, SOX2, SPANXA1, SPDYA, SPRED2, SPTBN4, SQSTM1, SRGAP2C, SSTR5, ST3GAL1, ST6GAL1, STC2, STK11, STRADB, STXBP4, SUCLG1, SUSD4, SUZ12, SV2B, SYF2, SYK, SYMPK, SYNGR3, SYNJ1, SYT1, TACR2, TACSTD2, TAF10, TAF13, TAF5, TANC2, TAOK2, TBC1D14, TBX20, TCP1, TEK, TEKT4, TFAP2A, TGFB1, TGFB1I1, TGM2, THAP7, TIGAR, TIMM8A, TIMM9, TLE5, TLR3, TMEM150C, TMEM216, TMEM59, TMTC2, TNC, TNF, TNFSF11, TNIK, TNKS, TNXB, TOGARAM1, TP53, TP53BP1, TP63, TRAF6, TRAPPC12, TRAPPC2, TRIM41, TRMT112, TRPC1, TRPM4, TRPV1, TRPV4, TSC1, TSC2, TSGA10IP, TSPAN15, TTC36, TUBG1, TWNK, TXN2, TYMS, UBE2D1, UBE2I, UBIAD1, UBQLN4, UCK1, UCN, UIMC1, ULK2, ULK3, UPF1, USP12, USP47, VAMP3, VCAM1, VEGFA, VIPR2, VPS13B, VPS33A, VTI1A, VTN, WARS1, WBP2, WDR1, WFDC3, WHRN, WNK4, WNT5A, WT1, WWTR1, XRCC5, YWHAH, ZBTB1, ZBTB7A, ZBTB7C, ZDHHC11, ZDHHC19, ZFP92, ZFYVE26, ZMAT2, ZNF318, ZNF445, ZNF709, ZNF780B, ZNG1A, ZWILCH
